Paper: PMC8773395 (part 4 of 4)
Source: Rummagene, which extracts columns of genes from supplementary tables. Genes are given as human symbols even where the study used another organism, and not in the table's order.

Column: 13577_2022_672_MOESM4_ESM.xlsx-PREDICTED_TARGETS_BY_MIRNA-Unnamed_20
Caption: Supplementary file4 (XLSX 143 KB)
Genes (248): CEP126 TADA1 SYT11 RWDD4 FAT2 COPS3 FGFBP2 ATR ZNF536 FBXO30 C11orf16 FRG2B EP400 ZNF726 CLEC2D RAB11FIP2 FOXK2 SLC4A10 FAM131B PCED1A KCNV1 ZBTB5 DGKG SERGEF MARCHF9 DSPP POLR3E FAM135B GINS2 ZBTB34 SKIDA1 ZBTB10 ATIC RAB18 FAN1 KPNA4 KITLG KDM2B CCDC57 PDGFA RALGAPB BRCA1 DPH6 TSC22D1 MT1M ZSCAN31 YWHAG SLC6A14 KLF12 KMT5B LIFR PROX2 UBE4B CT47A6 DOCK2 NFX1 CDH2 HECW1 DZIP3 AAK1 GGNBP2 FBXO3 PITPNA ZMYM4 CAPN14 HHAT EMX2 SRGAP1 ABHD13 SLC6A19 PPFIBP2 CA10 PFKM CDK9 GTF2E1 H2BW2 PTGR3 SMAD5 ID4 ATP8B3 SNX27 SLC38A10 RBMX KCNH5 SLC38A9 POU2F2 TEAD1 DEK EMP1 CFAP91 NSD2 SPRY3 ACYP2 PIMREG FGD4 CCDC15 POLR1D PPP2R2A GCDH CACNB3 POLDIP3 WDR88 ZNF281 RIMKLA MED13 GNPDA2 BTG1 NHSL3 KIF2C STK38L TFDP2 PPP1R12C CT47A4 THAP9 TXK EXOC4 MTMR4 S100PBP SNRK GPR153 MFHAS1 ERCC2 NFIB ANKRD36C NUTM2D ASH2L PHF14 SEL1L RFX7 ACTR3B TRIQK NFATC2IP TIMM29 KAT6B HOXB4 ZNF277 STK25 MTMR3 PLCG2 PLA2G12B SEC61A1 LCMT2 VEZT ITGB1BP1 ICE1 MARCHF11 RDX AGBL2 IFT38 TUBA1B ZGRF1 CT47A10 BMS1 SESTD1 DNALI1 ABCD2 H3-3B TM2D1 HDAC9 CDK13 DST MOSPD1 TOP3A TEKT3 CT47A9 MUC19 TMOD3 NECAB1 PSD3 EPHA7 CT47A7 AR PVRIG YPEL2 CNTNAP3 SKAP2 MINDY2 SMO COMMD7 SRRM1 SLITRK2 PCDH9 HIP1 CT47A3 GLCCI1 EPHA4 KMT2C TOX3 GOLGA4 EIF4ENIF1 MED1 STPG2 PHTF1 CT47A8 TUBA1C PSMC3 EMSY PAX6 DNAJC30 BASP1 FBXO33 WAPL SLC26A7 USP37 SNCA SLC16A6 GCC1 MIER3 GLG1 PARP16 RPS6KA5 MSH6 ATP10D IPO7 TMEM237 ATP6AP2 CD28 TBC1D31 ASXL1 ZNF653 ABCG5 VPS13B SIM1 ZNF705G MPPED2 TMTC3 PPWD1 TNIK NKTR PRICKLE4 USP53 WNK2 THOC1 TTC27 TFAP2A QRICH1 STAG3 ZDHHC21 TRIM52 PLD1 TMEM68 NEB CT47A12 RGSL1 LRP5 PLA2G2D SYNGR3 MYH10

Column: 13577_2022_672_MOESM4_ESM.xlsx-PREDICTED_TARGETS_BY_MIRNA-Unnamed_21
Caption: Supplementary file4 (XLSX 143 KB)
Genes (245): TUBA1C TEAD1 UBE4B WAPL CEP126 RPS6KA5 FOXK2 ZBTB5 NFIB NHSL3 SMAD5 SNCA ZNF536 FGD4 FAM135B IFT38 EMP1 ABHD13 CT47A10 TMEM68 SIM1 CDH2 PCED1A EPHA4 KIF2C PLA2G2D BTG1 GPR153 GINS2 HHAT SRRM1 ATP6AP2 MTMR4 CT47A8 POLDIP3 BMS1 KLF12 HOXB4 ERCC2 TMTC3 ASH2L SEC61A1 PROX2 SPRY3 PAX6 SLC16A6 EMX2 CFAP91 ZGRF1 TOX3 PHTF1 SYT11 SMO WNK2 POLR3E PSD3 GLG1 CT47A4 DNALI1 ICE1 PLA2G12B EPHA7 ZDHHC21 RGSL1 PFKM AAK1 DPH6 TRIM52 MFHAS1 KMT5B RWDD4 GCC1 THOC1 SYNGR3 PLCG2 SKIDA1 ATIC RAB18 LIFR LCMT2 SNRK KDM2B RDX SLC26A7 CT47A9 USP53 KITLG DGKG SEL1L SRGAP1 MED1 PPP1R12C ACYP2 PIMREG KPNA4 MSH6 TFAP2A ZNF705G TNIK NSD2 CNTNAP3 PITPNA HDAC9 TBC1D31 CDK9 CLEC2D MT1M SKAP2 DZIP3 WASHC2A PPP2R2A TM2D1 MUC19 CT47A12 GCDH BASP1 KCNV1 SERGEF AR TIMM29 EXOC4 ZMYM4 FAT2 SNX27 TOP3A DNAJC30 DST PCDH9 PLD1 NEB KMT2C PTGR3 THAP9 TEKT3 QRICH1 GNPDA2 ZNF277 TXK NFX1 TRIQK USP37 RFX7 CD28 ATR RIMKLA SESTD1 TMEM237 ANKRD36C ZBTB10 CT47A3 TMOD3 POLR1D STAG3 GOLGA4 WDR88 FBXO3 CT47A7 SLC4A10 ITGB1BP1 NFATC2IP COMMD7 COPS3 KCNH5 MIER3 BRCA1 NUTM2D PPWD1 TADA1 MPPED2 S100PBP FBXO30 IPO7 RALGAPB ABCD2 YWHAG VPS13B PDGFA MTMR3 YPEL2 CCDC57 CA10 NKTR RAB11FIP2 MINDY2 ZNF726 MARCHF9 ATP8B3 MARCHF11 STK38L HIP1 CACNB3 EMSY ABCG5 SLC38A10 NECAB1 CAPN14 CDK13 PSMC3 MYH10 TUBA1B ID4 C11orf16 KAT6B PPFIBP2 MED13 VEZT EP400 TTC27 CCDC15 GLCCI1 FAN1 MARS1 TSC22D1 PVRIG SLC38A9 RBMX ZSCAN31 STK25 H2BW2 CT47A6 LRP5 FRG2B ZNF653 ZNF281 DOCK2 STPG2 ZBTB34 PHF14 ACTR3B AGBL2 HECW1 PARP16 DSPP DEK ASXL1 GTF2E1 ATP10D MOSPD1 EIF4ENIF1 FAM131B SLC6A19 FBXO33 FGFBP2 H3-3B POU2F2

Column: 13577_2022_Article_672.nxml--Target_gene_symbol
Caption: six DEmiRs observed in the present study and the 17 immune-related DEGs previously identified [1**3**]  Interactions between immune-related differentially expressed genes (DEGs) from our previous study [13] and the six differentially expressed (DE) microRNAs (miRs) identified in the present study (DIANA-microT web server v5.0, score threshold 0.5; TarBase v.8.0). The results are presented considering the direct effect of the miRNA on the target gene and an inverse expression correlation between themLog2 FC− 2.741.34BCL21.10CD28CD80SKI1.44CD40IL6EDN11.24
Genes (17): BRWD1 NCAM2 MORC3 BACH1 LCA5L HUNK SUMO3 PKNOX1 DSCAM RRP1B ERG GABPA GART RUNX1 PIGP C2CD2 KCNJ6

Column: 13577_2022_Article_672.nxml--Target_gene
Genes (7): CD80 CD28 SKI EDN1 BCL2 IL6 CD40
